Source: Rummagene, which extracts columns of genes from supplementary tables. Genes are given as human symbols even where the study used another organism, and not in the table's order.

Genes (5): MCAT, MTR, MGAM, ERMAP, TFF2
Column: 11259_2026_11579_MOESM3_ESM.xlsx-Planilha1-Abbreviation

Paper: PMC13676676
